Paper: PMC8880037
Source: Rummagene, which extracts columns of genes from supplementary tables. Genes are given as human symbols even where the study used another organism, and not in the table's order.

Column: molecules-27-01426.nxml--Gene_Name
Caption: 7. The set of proteins that were enhanced upon RT2 exposure are listed in **Table 2**  Examples of proteins that were upregulated and correlate with enhanced late and total apoptosis levels after RT2 treatmentCaco-2 Treated with 60 µM RT2 Compared to Untreated ControlSTARD13OGDHLTLE3DEPDC5ZBED6DHX15BARX1ADAMTS16SHROOM2BEND3NDST3
Genes (19): PRKCSH, MTCL1, FGF8, NCOA1, FBXW5, SETBP1, KMO, TNKS2, TPI1, CSE1L, CHD1, LDHA, CDK12, PAPSS2, ACTN4, RREB1, YWHAE, UBB, SPAG5

Column: molecules-27-01426.nxml--Gene
Genes (11): TLE3, BEND3, NDST3, DHX15, SHROOM2, STARD13, OGDHL, ADAMTS16, ZBED6, BARX1, DEPDC5
